Paper: PMC2765429
Gene lists read by software from the paper's tables and supplementary files (Rummagene). Names were converted to human gene symbols, whatever the organism studied; row order is not kept.

Column: 1479-5876-7-81.nxml--Gene
Caption: In the present study, we only focused on the 4**2**  A panel of 42 SNPs by the CDC Chronic Fatigue Syndrome Research GroupCOMTCRHR1CRHR2MAOAMAOBNR3C1POMCSLC6A4THTPH2
Genes (10): TPH2, TH, CRHR2, POMC, NR3C1, CRHR1, COMT, MAOB, MAOA, SLC6A4
